Paper: PMC6036118
Gene lists read by software from the paper's tables and supplementary files (Rummagene). Names were converted to human gene symbols, whatever the organism studied; row order is not kept.

Column: fonc-08-00249.nxml--Gene
Caption: data point using the Sybr Green technique; the oligonucleotides used are shown in Table **2**  Primer sequencesBAXBADHIF-1αHIF-2αVEGFTRAILBcl-2LAMP-2Aβ-ACTIN
Genes (5): BAD, BAX, BCL2, TNFSF10, VEGFA
